Gene lists read by software from the paper's tables and supplementary files (Rummagene). Names were converted to human gene symbols, whatever the organism studied; row order is not kept.

Genes (8): DDX21 DDX39A DDX3X DDX46 DDX5 DDX6 DHX33 DHX9
Column: cells-10-01540.nxml--Cell_Cycle_Stage
Caption: induces cell cycle arrest in the G1 phase in cancer cells of those cancers (**Table 1**)  RNA Helicases in each Cell Cycle Stage and their Intracellular LocalizationG1-S phase transitionDHX33DHX9DDX21eIF4ADDX46S phase progressionG2-M phase transitionMitosisURH49CytokinesisDDX6Regulate the expression of p21(WAF1/CIP1)DDX5DDX3

Paper: PMC8234093
